Paper: PMC8260656 (part 1 of 2)
Gene lists read by software from the paper's tables and supplementary files (Rummagene). Names were converted to human gene symbols, whatever the organism studied; row order is not kept.

Column: 41467_2021_24380_MOESM7_ESM.xlsx-FIGURE_6J-Unnamed_3; 41467_2021_24380_MOESM7_ESM.xlsx-FIGURE_6K-Unnamed_2
Genes (5): MAT2A, CTNNA1, ARID2, DAAM1, IL6

Column: 41467_2021_24380_MOESM7_ESM.xlsx-FIGURE_7B-Unnamed_3; 41467_2021_24380_MOESM7_ESM.xlsx-FIGURE_7C-Unnamed_2
Genes (7): CADPS, CTNNA1, DAAM1, ARID2, IL6, MAT2A, BMI1

Column: 41467_2021_24380_MOESM7_ESM.xlsx-FIGURE_S7C-ERG_mERG_and_EZH2_occupancy_at_the_indicated_promoters_in_VCaPshPTEN_cells_after_treatment_for_24_h_with_DMSO_or_GSK343_5µM
Genes (5): BMI1, MAT2A, CADPS, CTNNA1, DAAM1

Column: 41467_2021_24380_MOESM4_ESM.xlsx-ERG_EZH2-ENHANCED
Caption: Supplementary Data 2
Genes (459): CCDC57, SHANK2, LIMS1, ITGB2, SH3D19, SPEF2, CYP27B1, MYBPC1, AFF2, SGMS1, ENTPD5, NRXN1, SLC37A2, CAPSL, SPOCK1, VTI1A, PLD1, NMD3, RPA3, POLA1, RHOBTB1, EPB41L4B, FAM78A, PDE10A, CERS6, GOLM1, GNAI1, CASP2, TMEM181, ZNF24, ASAP1, DAB1, FMNL2, TBCEL, KCNJ6, EXOC6, DNAJC6, HS6ST2, PLOD2, SLC45A4, FBXO41, ROCK1, MEF2A, CCDC77, MSH6, CCDC91, CSMD2, C2CD4C, GABRB3, GPR158, TRIM36, KCNB2, TBPL1, FNDC3B, PUSL1, RANBP3L, ZMYND8, COL4A3, PPM1H, SGIP1, PLA2G5, ASB9, DNAH7, NKX6-1, SRGAP1, CNTN4, HUS1, ATRX, WWP1, DENND1A, GHRHR, ZNF627, THSD7A, MYO1B, ANKS1B, KCTD3, KCNH5, GDAP1, DLX4, MGAT5B, RAP1GAP2, DMGDH, ATXN7L1, NUDT12, BMI1, MYO10, NEK10, ATP6V1E2, RAD52, PRKD1, CEP192, ARFIP1, ATXN3, MYO5B, KCND2, SND1, ZNF135, OXGR1, NCKAP1, PIGV, CTNNA3, CYB5R4, OXR1, DIAPH1, FSCN2, NLGN1, DNASE2B, CEP128, ITGA4, NR1I2, C17orf67, MED12L, WDFY3, MZF1, MICAL2, KCNQ3, PRKAR2B, MACROD2, VPS13B, KCNN2, RASSF8, RABL3, CPEB4, POU6F2, PRKX, COL27A1, LCLAT1, KLHL9, SDAD1, TMEM71, TMEM63C, FGF12, TNFRSF11B, SOX6, ATAD2, DISC1, LCOR, DNAH8, MAP2K4, VWDE, SCAPER, DHODH, NEUROG3, CFAP92, CCDC146, SEC24D, NOSTRIN, RERE, SHROOM3, CHD6, FOXB1, ERP44, MTBP, TRPS1, EXT1, EGR1, AASS, ONECUT2, CIT, ANKRD28, HERC4, NFIB, TNS3, ATP8A2, LNX1, HDAC9, NAV3, EIF4EBP1, METTL6, PGLYRP2, PAX6, TLE1, PHACTR3, BCAP29, HOXB7, ATP11B, PRKD3, MTMR3, PTPRO, SLC35F2, SPHK2, SMOX, HOXC4, CHRNB2, ANKRD29, MTMR2, FIP1L1, SEC61A2, KCND3, LEF1, ZBTB1, CD14, MSX2, NIN, GUCY1A2, XPOT, STK3, ARMC8, SDK1, SLC25A36, FNBP1L, STEAP4, DOCK10, STK32A, PRKRIP1, GPR65, LHX4, AP3S1, STEAP2, ANK3, SULF1, SLC17A1, GPR85, EIF3H, TTK, PIK3R3, ARAP2, CHL1, CADM1, GABBR2, HECW2, MAL2, DGKI, KDM4C, DGKB, LRRCC1, ARB2A, ATP6V1G1, SLCO5A1, ZNF18, OPRK1, NUDCD1, TTPA, PIN4, PRR15L, KLHL12, PAPPA2, TMEM125, NUDT16, PAPSS1, DIO2, DOCK4, TNFSF10, MACF1, PUM2, ST18, MAP4K5, GLRA3, PCSK2, KDM6A, PAX5, CREB5, FHOD1, SMC6, HLCS, AGBL4, NMNAT2, MCTP2, MARK1, HOXA10, PIK3AP1, SNX25, C5, CBLC, XXYLT1, KAT6A, NLRP3, PSD3, SH3RF2, CHN2, FAF1, HOXA11, ATL1, SYT5, SLC43A1, PPP1R16B, ELMO1, H1-3, FUT8, C2orf76, TMCC3, ATP10A, SYBU, MKLN1, AKAP6, SLC38A4, CLTC, PLCB1, TIGD6, IGFBP1, CDKN2A, GALNT1, TTC7A, GRIP1, FMN1, LIPH, MEGF6, CAMKK2, OGG1, ELOVL6, SCUBE1, ARID1B, MYBL1, DNAJB4, RALGAPA2, ZDHHC9, THRB, MAT2A, F13B, CCNP, DDX60L, PDE6A, NCALD, BMF, GRIN2B, CYP3A43, TGFA, GPATCH2, MICU1, AKR1D1, BICD1, TFEC, PLCXD2, SAMD3, VPS13C, MYO6, SH3RF1, RNGTT, PDLIM5, PFKFB1, SLC6A1, KITLG, EXOC5, VRK2, CENPO, DLG2, TBC1D4, TANC2, PRKCH, DOCK2, LRP2, SUPT3H, CDH2, CSMD3, UTP6, UTRN, CPLX2, CA13, FIBCD1, ERG, ENOX2, TNFAIP8, RBM18, SCN3B, FANK1, ESRRG, BTNL9, GRIK4, ARHGEF1, TRMT1L, ALK, SHOX2, CNST, RIMBP2, TOX, ARHGAP28, ACSS1, TRIO, FIRRM, SH3TC2, BAG2, FRYL, FGF14, SLC22A15, XPNPEP3, SETD3, CEP350, KLHL35, ZNF12, MCM9, HMGXB4, ZNRF2, PDIA5, PRKG2, PPP6R3, FSIP2, STYK1, ANKIB1, F9, MYO1D, AVEN, ERC2, ESPN, PRKCE, ATP8B2, RAB30, SLC29A2, ENOX1, NEDD4L, TXNDC16, TRANK1, NT5DC1, GBE1, SLC9A5, GRIA1, DHX35, HSPBAP1, EMX1, DHX32, DNAAF11, SCN8A, PAG1, RYR3, ELF2, AP3B1, COPB1, COL24A1, TNIK, CASQ2, AFF1, NPL, CCDC60, KSR2, GNAQ, ZCCHC7, LRBA, ORC5, HERC3, RIMS2, SLC30A8, CCDC40, SNAP91, CADPS, TPD52, PTP4A3, HYLS1, UBR3, CACNA1B, GLI4, MEP1A, TMEM117, SLC25A13, ADARB1, CHRM2, FAM13A, ROS1, ARHGAP29, MTFR1, GHR, FNIP2, SRPK2, DNAH12, CTNNA2, MIPOL1, NARS2, RIMS1, NR5A2, ERCC6, LTN1

Column: 41467_2021_24380_MOESM4_ESM.xlsx-ERG_EZH2-ATTENUATED
Caption: Supplementary Data 2
Genes (583): WWC2, NLGN4Y, MMP25, SMURF1, ATP8B4, GREB1L, STC2, ANGPT1, COL9A1, RORB, RCAN2, NCOR1, ANP32B, SMARCD3, PPP4R1, CARD11, AHCYL1, KLHL17, R3HDM2, CDK19, BATF, ZNF608, FAM193A, RELN, SETD7, OLFM1, MEAF6, TXNRD1, TBC1D1, PACS1, CD36, APPBP2, THSD4, SLC38A2, FCHSD2, PPP2R2B, SGCD, CNTN1, UBE2R2, E2F6, CAV1, JTB, CCND1, ZBTB16, PARD3, RAB32, NPR2, RAB21, C2CD3, PPP3CB, EPS8, RAB20, FBXL17, RBMS3, PLEKHB2, PRDM16, HPSE, NTN4, CPNE8, RPL18, MRPL33, TSPAN8, EEF1A1, SRRM3, LSAMP, PHF19, SSH2, GLIS3, TIAM1, EPSTI1, PLXNA4, PALLD, EBF1, BAIAP2L1, TTC23, SLC24A3, CCDC106, BMP7, PHACTR4, LYPD5, ABCG2, EWSR1, STXBP6, PTPRB, PYGB, KCTD20, ARK2N, C6orf132, IRAG1, COL14A1, SIK3, NFIX, PML, AFAP1, ABHD12, ST6GAL1, DLK2, PITPNM2, KIF3B, LAPTM4B, CHGB, CHCHD5, ADAMTSL3, NID1, BASP1, TXK, TSPAN18, SUSD5, EDC3, CTDSP1, MAGI1, EYA1, NIPA1, IGSF3, GATM, RNF138, STOX2, SYNE2, RNLS, ELOVL7, FLT4, SERPINE2, CDC14B, SCARB2, TNFRSF9, NOC2L, DYNLRB1, RNF150, VEPH1, ANKH, FZD1, ALDH1A3, HECW1, FBXO9, BCL2L13, TMEM100, FOXA3, MAGI2, B4GALNT1, KIAA0319, C6, NTNG1, CMTM8, ZEB2, EMCN, NRP2, LANCL2, ZNF236, FAM3B, VAMP8, HK1, GLB1L2, SVEP1, PDE9A, NAPA, ARID5B, ATOH8, GATA6, ILKAP, CMTM4, TRPM3, IRAK3, RERG, IMP3, GAPVD1, RUNX2, GALNT14, CLIC5, PIK3CD, ACAP3, HSPA4L, MAML2, DLGAP1, UBE2E1, HPSE2, MCPH1, RBFOX3, MBD6, NPHS1, AKAP7, MTFMT, RAB1A, SNAP25, STIL, GRIK2, MB21D2, ATP2A3, RIN2, TBC1D14, BMPR1A, PEG10, ERBB2, SLC26A3, CAV2, CUX1, NAV2, TCFL5, COL4A4, SLC22A3, ALPK3, PDE4B, SLCO3A1, DSC3, VAV1, PXMP2, BACH2, ZFAND3, MFSD6, FGFR1, PPP2R5A, PLEKHG1, RAB3B, WNK4, PARK7, FAM174B, GNB4, MANBA, RORA, KIAA1614, N4BP3, ROR1, DENND3, ABL1, ZNF516, FAT3, ELL2, NKAIN2, NISCH, SPTB, TBC1D8, GPR63, BMPR2, DBI, SLFN13, HEY1, ARID2, ALDOB, ATP1A2, HNF4A, FGD4, ETS1, CDKN1A, TMC6, NR2F2, MYCBP2, CTTNBP2NL, LHX2, OPA3, ETV4, PCSK5, HOXC9, PAMR1, CAMTA1, FPR1, MPPED2, CES2, KIRREL3, THOC5, TEAD2, HOMER2, CADM2, TMX4, IRS1, RHPN2, GLI2, LMOD3, EDN3, DTNA, LPP, APIP, PACSIN2, DACT1, B4GALT5, DSE, TCTN2, UNC5C, PRDM8, KIAA1217, STON2, TGFBR3, CFAP251, MAPKAP1, LMO1, SH2B2, ARHGAP35, TSPAN31, WWC1, RAB11FIP5, GNG7, GLB1, NRG4, ACMSD, CANX, QPCT, RBMS1, CDK14, BRD4, FYN, SPOCK3, GNA12, CEP15, SH3PXD2B, DNER, FOXN3, LY75, VEGFC, TCF7, MECOM, ATP6V0E1, CYRIB, LMO7, ACSBG1, ABCC1, MAN1A1, USP42, RAB4A, SIPA1L2, TMEM108, NTN1, HEPACAM2, OSBPL1A, TPST1, SNX33, LGMN, TMEM86A, MBTPS1, WNK2, RUNX1T1, PGAP1, PER2, MAPK14, VPS13D, MAST4, EDA, C1orf21, TMCC2, TRAF3IP2, EDEM2, HIF3A, C2orf15, EYA2, AUTS2, ENTREP1, KCNAB1, AVPR1A, ARHGAP20, DIP2C, PHC2, AXL, VAT1L, MME, SSBP4, MAP6, TMC8, TRIM8, ABTB3, KCNK13, CACNA2D1, PLCL1, BOC, CNRIP1, SULT2B1, PTGIS, TLE4, PDLIM7, UNC13B, PGAP3, BRD3, SFI1, CPM, EZR, DERL1, DSCAM, TBC1D2B, WWOX, RCN1, ABHD2, RNF145, DDI2, TLE3, CACNB4, GNAL, FAM89A, NTRK2, SEMA3C, CORO2A, EFR3A, RNF38, ITGB3, WSCD1, KANK1, KLHL3, SSPN, TBC1D9, CHODL, ARHGAP26, SATB1, FARP2, RELA, SASH1, CLMP, TTI1, AKAP13, GRID2, PIP5KL1, MEGF9, CLSTN2, PIGS, TIMD4, SCGN, FAM107A, PTPRA, PHLPP1, CTNNBL1, UBR1, GPR153, DPYSL3, SLC35D3, SCAI, ANO4, ZHX2, STOM, DYNC1I1, NPAS3, TPRG1, ARSG, CUX2, PAM, UBAC1, AMOTL1, MECP2, WNT5B, ATG12, NPY, RFX2, TMPRSS2, GSPT1, STK4, PPFIBP2, ASZ1, DOCK1, CSRP2, PTTG1IP, CHMP3, DOCK3, RAD51B, TFPI, EPHB1, DPYD, SH3GL2, TRPM8, POLE, CRIM1, CNTNAP5, PPFIBP1, PTGR1, SLC7A8, PREX1, SEMA4B, RHOQ, MMP24, SGSM1, GNB1, ACTB, PEX14, ABCB9, MED30, CLDN11, OPHN1, ATP2B4, KLF1, PLEKHG4B, MYLK, SLC9A9, ZNF343, PDE5A, PLEKHM3, SUFU, KCNQ1, PDGFRA, RPS6KA2, RHOBTB3, H3-3B, THAP4, SLCO2A1, CDH22, SLC8A2, COMMD1, KCNJ15, PHYHIPL, FBRSL1, RFESD, RASGRF1, CHST11, ECE1, PTPRN2, NELL2, SORCS2, DDIT3, UST, NHSL3, TSKU, SIPA1L3, RBM47, ACTR1A, MAP2K5, MPPED1, ZNF341, TSG101, SEC22C, PDZD2, CPAMD8, ALDH1A2, SULF2, RAB3C, PXN, ERBB4, FBXL7, NKX3-2, RNF121, ST8SIA1, TACC2, UNC5B, VAV3, MYO3B, PRKG1, MED27, PPARG, PPIC, EPHA5, TPM1, TESK2, KAZN, FECH, RAB31, APP, DEAF1, SLC22A4, ELAPOR1, DAP, SORBS2, C3orf70, E2F4, MSRB3, NFIA, IGFBP3, FAM149A, MAP4, SPRED2, SLC8A1, NOS1AP, GALR1, DCDC1, INPP5A, SLC2A5, ZNF385B, RGMA, NR2F1, PRDM1, MTA3, LEPR, EPB41L2, RARB, SLC2A3, FRMD4A, HAPLN2, EXOC3L1, SGCE, EFHD1, LRRK1, EPHA7, DOCK5, EGFR, RTN1, HES2, IGF1R, TLL2, FGF2, PSMA5, NCAM1, CTNNA1, SYN3, B4GALT1

Column: 41467_2021_24380_MOESM3_ESM.xlsx-UP_Down-Genes_upregulated_by_WTERG_versus_EV_empty_vector
Caption: Supplementary Data 1
Genes (1496): SMG1, DGCR8, ARHGDIA, PRAG1, TRIM49, SLC39A4, DZANK1, HNRNPD, EIF2B3, CBX1, CREB3L4, HM13, PACS2, GATA5, ARHGAP29, KRT7, GET3, CKAP4, PCDH20, HRK, UPF2, MED14, EEF2K, MDGA1, STMN4, SMAD6, RPS14, SMC1A, NSUN6, CCM2L, TMC4, OFD1, H3C15, FTSJ3, SYNC, LAMC1, ANKRD45, PLPP4, AHDC1, FAM107A, RPL35, UBAP1L, CXCR4, PTK2B, MGLL, DCAKD, MTMR9, CARMIL2, CPOX, NOL8, NAB2, SMYD2, CDH22, TBXAS1, CCHCR1, CCDC146, NFKBIL1, SORD, MAFK, CISD3, NPL, CHSY1, TCEAL5, FAM3D, F11R, POTEM, EVC, KLK2, EZH1, FOXRED2, YBX3, SMAP1, CHMP4B, PRPF40A, CAMK2B, EIF4E2, RORB, PPCS, ROPN1L, RIMKLB, SP9, TMEM106B, KLK8, PALMD, RABEP1, GJD4, ANKFY1, DGAT1, RIN1, CCNB3, TAB1, NSG1, ENHO, MAGEA10, TRAPPC3L, TRAF5, UCN, EPB41L1, CNPY2, DEFB132, TSPAN5, GNAL, EFCC1, TRIM35, RAD23B, PFDN6, FAM151B, MANEAL, SAP25, MSTO1, VSX1, MPRIP, ACOX1, KCNJ13, OLA1, RNF180, SEC14L1, PPP1R3B, PLEKHN1, PRUNE2, RBM24, CRLF1, CLBA1, MAP2K2, SLC16A1, DNASE1L3, CITED1, TSNAX, ELMO2, TRIM33, LBX1, TSC2, ENTREP2, OTULINL, PRLH, MAGT1, MYH13, ZNF135, AZGP1, MCCC2, ENDOV, MYH3, HELZ2, DLX5, DPM3, MAML1, EXOSC5, EMC4, NEIL2, CAPZA1, CFAP69, TMEM210, NFYA, TRIO, TNRC18, NAA11, DAPL1, SHISA8, SLC39A7, GPR137C, CALY, TLE5, SCGB1D1, OSBPL8, ODAM, IL6R, PABPN1L, AGAP3, SYNGR1, MBOAT7, ZNF324, UNCX, IFT22, ACTBL2, PRRT4, PAX9, EVPL, IFTAP, KCNQ4, CUZD1, GNRH1, SEMA6C, SURF2, GCLM, BRD3, BCR, HPGD, ARPC4-TTLL3, YBX2, SREBF1, RABL2B, GAA, CSNK1A1, DCAF17, SFRP1, CSRP2, CUX2, EPN3, MRPS5, GRIN3A, LOXL2, CWC15, ZNF217, DSC2, TRIM41, PCGF5, FAM53C, POTEB, TSPYL4, TRA2B, KCNJ2, GPC6, ELFN1, SP6, TMA7, CDK20, TUBA3D, PXMP4, GABRB3, KLF14, RABGAP1L, MYH14, SLC6A2, PCNX3, PACS1, CDKN1C, ADD2, LGI2, CTTN, TNFSF13B, CHERP, CROT, ILDR1, KCNIP4, SUPT4H1, MROH5, TMEM65, UBR4, TBC1D20, BTG2, EN2, CCDC30, PCBP2, PTAR1, RPS3A, STRC, TCEAL6, ZNF428, OCRL, MOB1B, PTP4A1, TMPRSS2, ADGRF1, AGPAT1, PCBP4, PPP1R13B, SCNM1, VPS36, PC, KCTD12, SHANK2, METTL2B, SAFB2, ANKRD36B, DDRGK1, FEM1A, ARFIP2, GGTLC1, MAP4, DOK3, TMEM127, ANK3, TIA1, KCNMB4, TPTE2, NOP14, CSRP1, SLC35G5, GPR19, SLC22A8, NLRC3, AQR, RFX2, TPD52, RAP1GAP, S1PR3, MYCBP2, AKR1C3, GLOD5, STK11IP, SPOCK2, FGFR2, CD72, ALPP, PRAMEF13, GRHL2, SLC35B4, AKR1C1, MTG2, PDLIM5, NSFL1C, ELOVL5, NPTX2, GATAD2B, CSPG5, SLC6A6, RBMS1, SPRR1A, SHROOM4, ZCWPW1, REXO2, IQCB1, ZNF526, SNX1, ID1, KRTAP10-2, TLCD3B, MCRIP1, DRD4, CLCA1, RAI2, IGF1R, DNM1, SMAGP, PTP4A3, SEPTIN3, FRMD3, NKIRAS2, MEX3D, VASH2, HTT, LIN7B, RSPH1, C2orf76, TMEM108, SRSF6, CYFIP2, NETO1, SH3BP5L, NONO, TMEM42, ACAD8, EMILIN1, SAMD1, TOMM34, CIMIP2B, SLC12A7, ZNF784, LSM3, TXNRD1, RPS23, PCNX4, SULF2, DMAP1, LY86, DOCK10, TRIQK, EBF3, PKD2L1, RIMS4, PCP4L1, TIMM22, ARHGEF9, NNAT, FRMD8, ACSL3, KRT83, IQCC, NMU, CSTPP1, PHGR1, AFAP1L2, CCDC27, FRYL, MON1B, GLI4, NCOA4, TBC1D1, R3HDM2, PGBD2, USF2, PXDN, RBBP4, ZMYND10, CSNK1G2, CCDC157, TIAM2, GLRX2, DUSP4, KDM4B, TECPR2, FKBP5, EBF1, MDH1B, AGPAT5, INTS3, VAMP2, MAGOH, EFR3B, RAB12, NEGR1, MPP2, WDR35, CSGALNACT1, WDR1, RAB36, CTNNB1, BHLHE23, SUSD4, EIF4A2, NOLC1, NUBPL, CFAP410, VPS53, SMOC2, PROC, OLIG1, GADD45B, ARHGEF10, ALDH1A1, NRXN2, GPC3, SKI, FAM151A, SEMA4C, RBM3, SLC49A3, SCGB1D2, LHX3, CCDC3, C6orf132, TSPAN11, PPAN-P2RY11, ZNF555, TCAF1, TFF2, DNAL1, TKFC, SPEF2, VIPR2, VASH1, NUP107, GALNT16, PRSS23, ZFTA, MAK, CLSPN, ANP32B, ZDHHC3, AFF3, HNRNPAB, ANKMY1, EPHX1, SAMD5, CRLF2, ZNF112, ANKH, SH3GLB1, RPS26, NDUFC2, EBLN2, PRPF39, LMTK1, ARSD, LARP4B, RIIAD1, EFNB3, UTP11, SRRM3, IPPK, RGS5, ATP13A1, FAM50A, G3BP1, CTNND1, FBXO15, ATXN7L2, DLG2, FLCN, BCOR, STMN3, CCND3, NALF2, CCNK, FAAP20, DES, CRIP2, REV3L, NSMCE3, ARL6IP4, TFAP2E, XAGE2, CPLX2, LAMC3, CEBPD, RGS12, GJC1, B9D2, ARL3, NISCH, UTS2R, CCNL2, TOR2A, TRAPPC6A, RTL5, KHDC1, SFXN3, MAP9, ZC3HAV1L, ATP6V1D, KLF17, DUSP2, CA5B, KLHL29, HHAT, DLG1, ZNF467, MMAA, IQCE, FAR1, CDC37, LRP3, TMEM88, SGK1, FAT1, HLA-DPA1, SACK1H, ALPK3, SLC25A16, MICAL3, ZFAT, PTPRM, ZFYVE28, CRTC1, NPLOC4, LONRF2, PGM5, AMZ1, GON4L, PHC3, TRA2A, SLC25A14, SPNS2, CASKIN1, BEX5, RRBP1, DLGAP2, ZNF234, TAF13, ACP5, CCR6, MRPS25, ZNF322, PPDPF, C3orf62, SNAP91, GRINA, ARIH2, MEX3B, POLR2A, TRIM14, C2orf81, SPDYE2, SPA17, CELSR1, HOMER3, SH2D2A, TTC12, MT-ATP8, SLC35F3, SMYD3, PITPNA, QTGAL, ACTL6B, ADAMTS13, PRKAG3, MAVS, BGN, PSMC2, PFKFB3, BDH1, SYS1, DSEL, ATP1A3, FAXDC2, PNPLA2, RHBDD2, C8orf44-SGK3, CCDC40, AP1S1, SAMD11, LRRC26, SYTL1, MMP17, ARHGDIG, TIMM13, STK32C, TRMT5, TXNDC17, SGSH, COL16A1, ZBTB10, LAMP2, ZNF805, COX11, AGPS, UBE2E1, LRRC46, ADAM11, PHOSPHO1, ATP2B4, HCLS1, KIF1A, IGFBP3, IKBKG, ZSCAN2, NCK2, GID4, RUFY2, MPPED1, TYMP, RHOU, VWDE, TRIM54, MAPT, STT3A, TMEM44, GPR150, MIA3, LMO2, GPHRB, TENM2, RSPO4, WNT3A, GZF1, FEV, SDC3, FAM3B, FANCL, H2AC6, ATG101, HES2, FAM222A, NEURL1, SHROOM1, USP37, TWIST1, ID3, SPIRE1, CHRNA10, WDR5B, SERTAD4, RNF32, MAML3, APP, MRGPRG, PPM1B, ZNF497, MT-ND6, FAM111B, DUSP15, ZNF148, DDB1, KCNN2, MOK, EID2, FAT3, AGBL4, SEC14L2, WDR26, LYRM9, TMEM79, CCDC88C, FJX1, ELOB, CFAP36, TTC28, UPF1, ABCB8, PRKAR1B, TFEB, PDAP1, KLC3, SLC26A2, CSTF3, ELL2, TMEM95, SYNE2, IRS2, ERCC8, C21orf58, SETD4, GUCY1A1, GBP6, KLHL35, CERS1, CFAP70, NKX3-1, COL9A1, MGAT5B, C1orf54, SKIL, ATXN3, EMD, SPTB, IRAK1, SMTN, SYCE3, RPL28, VEGFB, PITX3, RASSF3, SLC25A37, ADGRL2, GSTT2, HOOK3, ELMOD1, ZKSCAN1, PGAM2, SMPD2, ARAP3, ADI1, ALOX5, CDC42EP5, FMNL2, ADRA2A, KIF3A, KALRN, RAB7A, IVNS1ABP, FXYD5, ASIC4, SLC16A3, LOC728392, PRSS1, ASB1, RABGGTA, MORN5, BEX1, SCGB2A1, SYT13, JMJD7-PLA2G4B, NHSL2, VGF, YAF2, PTGFR, LAT2, GSTT2B, AQP1, FOXO1, RBKS, NAALAD2, CCNDBP1, MYO1E, PDIA2, IQSEC3, PIN4, ILF3, CD33, TBX15, CAST, KRTCAP2, SSTR3, HPS1, ELFN2, GNG13, GEMIN8, SLC25A22, GOLGB1, PNPT1, PHETA1, ZBTB16, CDKL3, GNAI3, DFFA, HNRNPA0, KAT6B, SNX13, GOLGA2, MAPRE3, SEC63, PRRC2B, HERC2, ATOH8, RADIL, ARL4C, NXF1, TMEM237, GYG1, GGT1, BBS5, IDUA, KRTAP5-5, MARCKSL1, TNFRSF10D, RAB31, LZTS1, RFPL1, SPEM2, GCNA, DGKB, STX12, SIRAL2, JAG2, ATG4B, RFX8, LYPLAL1, ABCG2, UBE2D4, KBTBD11, MXD4, GNB1, FAM171A1, SP8, AHNAK, NRSN2, ST6GALNAC6, SLC45A3, MRPL14, MAF, PTMA, NDRG1, ZMYND15, PLXND1, GPR32, SLC19A3, ST6GAL1, ANGPT2, PDZD4, MMP19, BAIAP2, FOXD4, POTED, KIAA1671, MAP1B, EMX1, EFNB2, GPM6B, CT47A11, PASK, PSMC3IP, GTF2A1, KLRG2, PAX1, ELOVL4, C22orf42, NADK, MAGEA6, MAMLD1, FAM241B, SAMD10, SLC25A27, TRAF4, IGSF9, COX6B2, CD163L1, U2AF1, BMP7, E2F7, MCF2L, MUC4, IGF2, TIPE1, INSYN1, EPHA10, EXOSC2, GRK3, COL12A1, TOE1, PBX4, TRAM1, LHX1, SET, ANKRD13D, SH3TC1, MTURN, SOX13, KRT18, ZNF226, MANBAL, LPXN, OSCAR, RPS4X, SRGN, PRAMEF5, LCE1C, RELT, ARSG, SLC24A3, DYTN, IPO9, TAF5L, PCM1, NEK4, SEMA6B, CDK5R1, CCDC174, INKA1, DNMT3A, NPB, SERPINA1, RNF222, SPOCK1, MYMK, RHEBL1, ASB6, LZTS2, WDR6, NEDD4L, LKAAEAR1, DLG4, ENTREP1, NEFL, POGLUT1, TEX2, RRP9, ATP6V1C1, ANXA1, PPP1CB, RHBDL1, POLR2F, CFAP45, TPSG1, ETNPPL, PFKFB2, BMPR1A, EEF2, PYGO1, CTNNBIP1, PIP, POR, FZD4, CHST10, LRP2, RABGEF1, SPATA21, KRT8, HINT3, HAUS3, GSG1, OXCT1, RNF24, SMAD9, IPO7, TMEM59L, FLNB, ACP2, PSD, SGCE, LRRC56, SETBP1, TMEM250, EEF1A1, IGDCC3, CD200R1, TMEM121, SLC22A7, GCAT, CTSF, SCARF2, TMEM278, ZDHHC23, DNM1L, CD55, FAM229B, FLNA, WDR76, GADD45A, CAMK2N2, DAPK1, OBSCN, ATF5, ARSA, MICAL1, NPIPB5, BNIP2, SUGCT, ITGA10, C1orf116, RFPL2, FMR1, ITFG2, PRSS2, PLPP1, SASH1, HYAL4, IGFBP5, CADM1, TSGA10IP, PACRGL, PPIA, NME5, TM4SF1, TOR3A, KIFAP3, CST5, PTGES3L-AARSD1, ARHGAP45, CCDC71, TAF10, ATAT1, AKAP1, PRRT2, HLA-DMA, CCNQ, ASCL2, SH3PXD2A, LCTL, DNAJC6, C1orf56, SBNO2, HOXB9, VLDLR, GATD1, ALDH5A1, DIO3, ZNF837, EMID1, C22orf23, UQCR10, PALM3, TP53INP1, NAA10, FXYD3, ZNF385C, AP4M1, DBT, DIS3L2, ANKRD33B, TRIM7, DDX54, LRRC4C, ATXN10, CCAR2, CYCS, TRPM8, ZNF587, RMP64, JSRP1, ENDOD1, ZNF316, CIB2, SMARCB1, EXOC7, ASPNAT, ZNF75D, SAP30, ENO2, CD86, SMAD7, ZC2HC1A, ASRGL1, HGSNAT, MBTD1, RPS6KL1, DUX4, AKR1C8, FSCN1, KDM4A, FOXP4, TLE1, ANTXR2, DNAAF19, PABPC5, PPP1R13L, TXNDC9, CCDC144A, MAN2A2, DDX42, GBE1, CEP85L, OR8A1, YIF1B, CAMSAP1, ATAD3B, GDF1, LRRC73, PTGER4, RTL10, FCRLB, RBM17, ZDHHC8, FGFR3, USP9X, FBLL1, IL17RB, CAPRIN1, NUP98, VIM, FBXL20, TMED10, ALG13, TRIM49B, ERG, ID4, EAF2, FN1, RNF146, PHACTR4, LDAH, RTN1, MAN1B1, NUFIP2, RER1, ADPRM, NOS3, DNAH5, RPA1, ZNF524, DNAH11, DNAH1, FBLN2, MXRA7, CTXN1, PLA2G2F, RAVER1, GLB1L, CDCA5, PDZD2, RPL7, ZNF696, CAPSL, ZNF671, COMP, GAD1, SMIM12, EIF2B2, BTG1, POMK, ARHGAP22, NXPE3, C3AR1, TMEM247, FBXO17, RPL37, TNK1, TMEM151B, ARHGDIB, LTK, ABCA9, KLHL11, GPR162, MAP3K14, ZC3H11A, CFLAR, NANOS1, SDHC, RNASET2, MRPL52, SPDEF, NOC2L, DBNDD2, ATP10A, DCAF16, RBM43, PDE9A, NNMT, SLC39A8, IGSF9B, HDGFL2, CYP1A1, NFATC2IP, LTO1, SLC35E3, PLEC, VSIG10L, PSMD10, WIZ, SPATA33, PITHD1, RBPMS2, APOD, TCEAL2, DNAJB6, IPO13, MAP1A, TAF15, RPL22, PRKCZ, ARIH1, DPCD, LYNX1, FST, HNRNPDL, DIABLO, ESS2, CNOT12, ADAMTSL5, SPSB4, SLC26A5, SPHK1, PTPN18, ASPRV1, HTRA1, RCAN2, CARTPT, PREPL, NASP, SDSL, NDRG4, CWC25, DYNLRB2, ADGRL1, ODR4, LTBP4, RNF123, L2HGDH, EIF2S1, ZFHX4, WDR19, ADAMTS1, UBE2M, TCEA3, EIF4EBP2, SPRY4, CENPVL2, RABL2A, HEY1, CENPN, EFNA5, RETN, MTA1, WDPCP, ID2, DND1, GNL1, KIF22, CHURC1, MACF1, PAGE1, GGTLC2, CENPP, TAF8, WTIP, SLC35E1, KLK4, BATF, CLEC4M, KCNMA1, ZMIZ1, OAZ3, CIMIP2A, TMEM100, STXBP5L, UBE2L3, YWHAE, ARHGEF35, MINDY4, TRIM26, LARP4, KMT2C, ATP5MJ, DNAJC8, UAP1L1, COL18A1, UBTF, EID2B, GPSM1, HMGA2, ZNF678, RAE1, TAOK3, ORMDL1, HSPBP1, KPNA4, CYTH1, STPG3, PCSK1N, KRT10, MYO10, LPAR3, CTSZ, PRR3, SH3GL3, ACOX2, SART1, SPINK8, ARID5A, HAUS2, ADNP, LRRN3, GASK1A, SHANK3, LINGO4, PEBP4, ZXDC, LENG9, ADAP2, CERS3, RHOB, POLR1G, NEURL1B, CNIH4, PLA2G7, RPA4, SCGB3A1, GREB1, CYP2C9, TMEM163, DPYSL4, RADX, GALR3, RIBC1, CD68, ACIN1, GOLGA8A, AP4E1, KRABD2, FBXW9, GNAS, PPM1F, IDH3A, RBFOX3, C20orf204, GOLGA6L6, SPRY2, SPATA18, KIF26A, DPYD, TRIM37, CDV3, SHLD1, STAC3, ESYT1, TMEM185B, SYT17, SEMA3G, KLHL21, AREG, EFCAB12, PDE4A, EYA2, DRC10, HNRNPL, HNRNPU, KRT75, EPHB4, ATP6V1C2, COL10A1, IBA57, SLC13A3, TRIM49D1, TRIM48, VAPB, NPAS1, CHRNA3, RHOBTB1, NKX2-5, PARVA, CYGB, HCN2, DCBLD2, GNL3L, UHRF1, ODAD4, EBNA1BP2, ZNF329, HAPLN2, PLOD2, RBIS, SEC14L4, GALNT18, FAM204A, AR, SLURP1, DPH3, METTL25, MSI1, SYT15, UNC119B, AMH, TMEM200C, APBA2, CANT1, KRTAP4-11, TYROBP, TNXB, CFAP96, PMP22, KDELR3, RRM2, NLGN1, AMIGO1, WDR77, FBXL17, SMIM35, RBAK-RBAKDN, PLPPR2, TOMM20L, SCAF4, SPATA13, NDST1, MAGEE1, RIT1, MYH9, KMT2B, ZNF770, CRIP1, PDXK, YBEY, PPA2, TRPM4, DMKN, POTEI, CRYAB, ACAP3, CTAG2, SPTSSA, VPS9D1, BCAP29, VPS13A, DNAI7, LSMEM1, TMEM158, DISC1, CTSO, NQO1, GAL, ZNF2, IK, C2orf92, DNAJC21, ARPC5, FAM110B, SNAI2, PEG10, NAP1L1, POMZP3, PMEPA1, CTSB, ST6GALNAC1, TMEM240, KCNK3, DRC3, MFAP3L, KIAA1549, BTBD9, AP2A2, GPC2, TMTC1, RNASEH2C, CUX1, C1orf21, TPRG1L, SLC46A1, BBS4, ACYP2, TPMT, BMP8B, TNFRSF10A, ANKRD36, RORA, HMOX1, TTI2, HMX1, DNAJB2, ADAM7, SFTPA2, AK8, PLEKHO1, MAP6D1, MTERF4, NECTIN3, FBRSL1, KMT2D, MTA2, GYS1, ZNF264, LRPPRC, XAGE3, CDK6, TPM2, ZNF33B, VPS13B, KPNB1, VCX2, NPFF, CCDC73, APPBP2, GLB1L2, ADAMTSL3, LMCD1, MIER1, KCNQ2, SPEN, PAM, DPP7, EDN2, RIMBP3, C3orf80, ARFGEF3, NUDT16L1, TTL, BRK1, MARCHF5, ZNF385B

Column: 41467_2021_24380_MOESM3_ESM.xlsx-UP_Down-Genes_upregulated_by_K362AERG_versus_EV_empty_vector
Caption: Supplementary Data 1
Genes (568): SCN4B, ATAD2, TRPC1, VAV1, RSL24D1, SACS, ADARB1, MAN2A2, PRRG1, RRM2, DPYSL4, ABHD2, SIGLEC14, NANOS1, DISC1, KLF4, PCGF5, SKP2, VEGFB, CARTPT, KIF1B, AFF3, EFCAB12, TIAM1, DPH3, KHDC1, FBXO15, LMO2, TUBA3D, AP2A2, KLF15, HEY2, SNAPC5, DGKA, PARG, TNPO1, TBX15, POTEB, CNTNAP3B, TRIM49D1, ZMIZ1, REP15, ASPSCR1, GPT, PABPC5, NMU, LYAR, PTGER4, ASRGL1, PRRT2, GNAI1, GGTLC1, PPP1R14C, HPSE, MYBL1, SHPRH, GOLGB1, NEURL1, C2, SPOCK1, AFF4, DLX5, PPARG, SSR1, HTT, PCMT1, MRPL1, GGT1, ARHGAP26, DNAI7, C1orf116, IGF1R, DQX1, WDR54, VPS13A, ELOVL4, CNMD, GLP2R, TSNARE1, SAA1, PAGE1, MUC4, SLC2A14, ELF5, IRS2, MXRA7, PRR16, CRYAB, ACOX2, CNTNAP3, MORN5, ARHGAP17, MYH13, OSTCP2, AK8, GNMT, FAM90A7, BMP6, ALDH1A1, HELZ, PPIC, CTSO, EBF3, SGCE, SCGB1D1, MAF, SLC38A4, KLHL29, ZNF837, SYT17, BMPR1A, PRAG1, ZNF671, SLC39A10, ORM1, HNRNPA1L2, GUCY1A1, CLGN, COL12A1, PAX1, ALDH1A3, SYTL1, HGD, SGK1, KCTD12, TMEM87A, IGIP, TSC2, ZBTB16, HMX1, ETNPPL, FAM216A, GFM1, OLIG1, TPD52, TOP2A, LAMC3, PARVA, NMNAT2, RBSN, ZNF385B, ATP2B4, POLR2K, NXF2, INPP4B, GPSM2, NDRG1, PPT1, TXNDC9, ZNF678, PPM1A, ZNF789, TMPRSS2, IFITM1, MYC, LYRM9, MBOAT2, ENTREP1, GALNT16, FMNL2, RHOU, HNRNPU, ACVR2B, SPOCK2, RPA1, TCL1B, MKLN1, RADX, PCOLCE2, EPHA7, PSMC3IP, IFNL1, GGTLC2, PYGL, PMP22, ORM2, NUDT3, FAM151B, USP27X, FAM107A, GALM, TRIM7, NEURL1B, ALOX5, SRPX, KCNJ18, THSD1, ZP1, SRRM3, RPAIN, KCNH8, ID1, MOGAT1, TMEM79, ADRA2A, SCGB2A1, ERRFI1, SLC16A3, PIP, PGC, ZNF135, IGFBP1, HMGCS2, FAM3B, BST2, KDELR3, TMEM44, SNAI2, SPTB, EBPL, PHF19, CUTC, AEBP2, C3orf80, TRPM8, EPHB6, GPX8, SEC63, SCGB1D2, LYRM4, CSGALNACT1, FAM3D, IPO9, OVGP1, LIFR, IGFBP3, HIPK2, ZNF516, FAT1, KRCC1, ELOVL5, MT-ND6, TMEM237, STRN, PNLIPRP3, LGI2, DDX46, QSER1, HOXA9, VGF, SFXN3, C17orf58, OLFM1, HOOK3, IGFBP5, ADNP, IRF2BP2, KATNAL1, MAGOH, ELMOD1, ZMYND10, RAI2, ALDH5A1, ADH1C, ANKRD17, TIPARP, GASK1A, BEX1, LRIG1, GLRX2, ODR4, DNAH5, STK39, IPO5, ARAP3, TTL, PLEKHO1, ANKRD34B, DNAL4, RAB27A, NFYA, TBC1D1, PRUNE2, OTULIN, MICAL1, SPA17, C1orf21, RSPH1, LOX, RAB31, LHX1, RORA, PROC, LAMA1, BCAS1, PLPP1, TM4SF1, AKR1C3, VSIG10L, NAALAD2, VPS36, SFT2D1, RMP64, WDR11, ARHGAP5, FAM90A1, DCDC2, LAT2, ROPN1L, TM4SF18, MFSD6L, SNAP91, DIPK2A, ACADL, BEST2, CDKN2D, ST6GALNAC1, PIERCE2, TCEA3, SAA2, RAMAC, ACSL3, TENM1, FRMD3, SPRY2, GPC6, KCNMB4, IFTAP, ARL4A, ENDOD1, RALGAPB, RAB4A, EXTL2, ARHGAP22, RSPO4, CYP2U1, CDK6, ADGRL1, FGFR2, PLXND1, SP9, FOXD4, HTR3A, LYPLAL1, SYNE2, TMEM42, TKFC, HES2, RBMS1, PCDH20, CRTC1, CAPN5, ZNG1E, IGSF5, WWTR1, MDH1B, SMYD2, NEDD4L, KCNN2, NNMT, RAP1A, RADIL, RGCC, RPL28, RRAGD, DAPL1, DBNDD2, KBTBD11, TEX2, QNG1, ADAMTS1, PRXL2A, PPP1R13L, DRC10, PAM, HYAL1, FOSB, SH3PXD2A, OSBPL8, DCBLD2, LYPD6, FZD5, FOXF2, MTPN, PGAM2, CSRP2, ADD2, C22orf23, SLC25A13, POTEM, LIN7A, PEG10, DRD4, JAM3, CLK1, ADAMTSL3, ERP29, SYNE1, UCHL5, RND3, PCBP2, CYP27B1, KITLG, KIFAP3, MYBPC1, CERS1, NECTIN3, DNAH2, ENO2, CTSC, SELENOP, ELOVL7, DDIT3, POTEI, C6orf52, RPS6, KATNAL2, PLOD2, MPRIP, DLG2, MAP1B, TUBA3C, HOXA10, AQP1, MCCC2, BEND4, TRIO, KLK4, NSD2, VIM, PFKFB2, HPGD, PHC3, TMEM243, FEV, FLNB, RHEBL1, NAV2, SAT1, RPL17, ERG, H2AZ2, MRPS5, SBNO1, SMOC2, AKAP12, ANKRD36, SMAGP, AZGP1, KLK2, EEF1A1, THRB, PHACTR4, RTKN2, SLC35F1, ANGPT2, HTRA1, NAP1L3, SNX13, SFRP1, FKBP5, EFCC1, ZIC5, FOXL2, MAOA, CADM1, PTPRM, FBXO38, FAM110B, MAGI2, ZFHX4, PIN4, RASSF3, ELL2, PTPN21, CATSPER2, TMEM131, PLPP4, EBF1, TRABD2A, ATXN3, RNASET2, STEAP4, PCSK5, PHGR1, SAP25, SNX29, MAGEC2, POPDC3, RTL5, SEC14L1, OTULINL, PASK, TRIM48, PMEPA1, MIPEP, CD68, OXNAD1, DYNC2H1, TXNDC16, ZNF148, ADI1, SH3GLB1, KMT2D, MAP9, APLN, CXCR4, KALRN, CELF4, OPN4, GRK3, CCDC3, SUGCT, OXCT1, MTMR9, FGFR3, SAP30, ADCY1, ADGRL2, BCAP29, FRA10AC1, MAK, NUS1, ETNK2, NAT1, HHAT, TUSC3, HLA-DMA, FOXO1, ABCC4, TARP, NUFIP2, CAPSL, TMA7, ABCC8, CHERP, PURA, TRPM4, HS2ST1, CD33, TMEM163, AKT2, IGSF9B, BPNT2, NEFL, TRIM49B, VILL, PTPN18, PURB, DOCK8, ACAP2, PNLIP, FJX1, POTED, GOLGA8A, TMEM100, ARL6, PLCB1, TPM2, ADPRM, PXDN, DECR1, DIS3L2, ARL3, TRIM49, FMR1NB, PAQR5, CFAP96, SLC45A3, MEST, ANKH, ANXA1, LZTFL1, RFPL2, RPS6KA3, KIF15, RBBP4, TASP1
